Source: Rummagene, which extracts columns of genes from supplementary tables. Genes are given as human symbols even where the study used another organism, and not in the table's order.

Genes (9): F5 F9 F8 F12 F2 F3 F10 F11 F7
Column: plants-14-02372.nxml-Table_2-Fractions

Genes (7): C5 C3 C9 C12orf57 C6 C4A C7
Column: plants-14-02372.nxml-Table_5-N

Paper: PMC12349215
